Gene lists read by software from the paper's tables and supplementary files (Rummagene). Names were converted to human gene symbols, whatever the organism studied; row order is not kept.

Genes (9): CDC25C CKS2 ERCC6L HMMR KIF4A RACGAP1 RAD51 SHCBP1 SPAG5
Column: mmr-22-05-3922.nxml--Gene
Caption: tumor grade or mortality and involved in DNA replication, DNA repair or chromosome segregation (**Table II**)  The nine critical genes significantly connected with centromere protein MRAD51KIF4ARACGAP1SPAG5HMMRCDC25CCKS2SHCBP1ERCC6L

Paper: PMC7533490
